Paper: PMC9065149
Source: Rummagene, which extracts columns of genes from supplementary tables. Genes are given as human symbols even where the study used another organism, and not in the table's order.

Column: 41467_2022_30003_MOESM10_ESM.xlsx-Figure_3e-Pathway; 41467_2022_30003_MOESM10_ESM.xlsx-Figure_3f-ID
Genes (1613): A2M, ABCA1, ABCA2, ABCA7, ABCB4, ABCC3, ABCC6, ABCC9, ABCD3, ABTB3, ACAN, ACE, ACER3, ACKR5, ACP5, ACRV1, ACSM2A, ACTA1, ACTG2, ACTR3B, ACVR1, ACYP1, ADAD2, ADAM19, ADAM29, ADAMTS10, ADAMTSL2, ADAMTSL4, ADAR, ADCK1, ADCY1, ADCY6, ADCY9, ADCYAP1R1, ADGRB2, ADGRD1, ADGRE1, ADGRE2, ADGRV1, ADRA2A, AEBP1, AGBL4, AGRN, AHNAK, AHNAK2, AICDA, AIMP1, AKAP1, AKAP13, ALDH3B1, ALPK2, ALPL, ALS2CL, ALX1, AMBRA1, AMER2, AMH, AMZ1, ANK3, ANKH, ANKHD1-EIF4EBP3, ANKLE2, ANKMY1, ANKRD11, ANKRD12, ANKRD2, ANKRD30B, ANKRD34C, ANKRD36, ANKS1B, ANKS4B, ANO5, ANO7, ANXA13, ANXA6, AP3B1, AP3B2, AP3D1, AP3S1, AP5Z1, APBB1, APC, APOBR, APOL5, APRT, AQP3, AR, ARAP1, ARFGAP2, ARHGAP18, ARHGAP40, ARHGAP5, ARHGEF4, ARHGEF40, ARHGEF9, ARID3B, ARL10, ARMH4, ARPP21, ARTN, ASB7, ASCC3, ASCL4, ASH1L, ASIC4, ASTN1, ASXL1, ASXL2, ATAD2B, ATF6B, ATG2A, ATG7, ATM, ATN1, ATP12A, ATP1A1, ATP4B, ATP8B1, ATP8B2, ATXN7, AUNIP, AVPR1A, AXDND1, AXIN1, AXIN2, AZIN2, B3GALNT1, B3GNT7, B4GALNT2, B4GALT2, BAAT, BAHCC1, BAIAP3, BASP1, BATF3, BAX, BAZ2A, BBOX1, BCAM, BCL11A, BCL2L12, BCL9, BCL9L, BCOR, BEND3, BEND4, BHLHE22, BICRA, BIN1, BIRC2, BLTP2, BLTP3A, BMP8A, BNIP1, BRAT1, BRCA1, BRD3, BRF1, BRME1, BRPF1, BRWD1, BSCL2, BSG, BSN, C19orf67, C2CD2L, C2CD4A, C2CD5, C2orf78, C4BPB, C6orf141, C6orf47, C8orf89, CABP1, CABP4, CACNA1C, CACNA1D, CACNA1E, CACNA1S, CAD, CADPS, CADPS2, CALCRL, CAMK2A, CAMSAP2, CAMTA1, CAPN15, CAPN9, CAPSL, CARD11, CARD8, CARD9, CARMIL2, CASD1, CASP3, CATSPER1, CAVIN1, CAVIN3, CBARP, CBFA2T3, CBX5, CC2D1B, CCDC13, CCDC136, CCDC146, CCDC148, CCDC15, CCDC150, CCDC152, CCDC166, CCDC180, CCDC198, CCDC3, CCDC39, CCDC40, CCDC47, CCDC57, CCDC73, CCDC74B, CCDC86, CCDC88B, CCL1, CCNJL, CCNP, CD19, CD1E, CD248, CD93, CDC14A, CDC23, CDC40, CDC42BPG, CDH12, CDH24, CDH4, CDK5RAP3, CDKAL1, CDR2L, CEACAM16, CEBPD, CEP104, CEP131, CEP135, CEP164, CEP192, CEP290, CEP350, CERKL, CES2, CES3, CFAP43, CFAP44, CFAP46, CFAP54, CFAP96, CHD1, CHD6, CHD8, CHGA, CHRM1, CHRNA2, CHRNA5, CHRNA7, CHST2, CHST6, CHST7, CHTF18, CILK1, CILP2, CIMIP2A, CITED2, CKAP5, CKM, CLCN3, CLEC16A, CLIC3, CLIC5, CLPB, CLSPN, CLUH, CNNM1, CNR2, CNTLN, CNTNAP3B, COA3, COBLL1, COG2, COL1A1, COL24A1, COL2A1, COL4A2, COL5A1, COL6A2, COL6A3, COL6A5, COMMD7, COQ8A, COQ8B, CORIN, CORO6, CPAMD8, CPEB3, CPED1, CPM, CPNE6, CPPED1, CPZ, CREB3L1, CREB5, CREBBP, CRISP3, CRMP1, CRTC1, CRY1, CRYBG2, CRYGA, CSF2RB, CSMD1, CSMD2, CSMD3, CSNK1E, CSPG4, CSTF2, CTBP1, CTDNEP1, CTH, CTNNB1, CTR9, CTSA, CTSE, CTTN, CTU1, CUBN, CUEDC1, CUL2, CUL3, CUX1, CUX2, CYB5R1, CYP26B1, CYP26C1, CYP2A6, CYP2A7, DAB1, DAB2IP, DACT3, DAGLA, DCAF11, DCAF12, DCAF8, DCANP1, DDX49, DDX54, DDX56, DENND2D, DENND5A, DEPP1, DES, DGCR8, DGKQ, DHX16, DHX30, DHX34, DHX35, DHX9, DIDO1, DIO2, DISP1, DIXDC1, DKK1, DLEC1, DLL3, DMRTA2, DNAH1, DNAH11, DNAH14, DNAH2, DNAH5, DNAH6, DNAJA1, DNAJA4, DNAJB13, DNAJC10, DNAJC6, DNASE1L2, DNHD1, DNM1, DNM2, DNPEP, DOC2A, DOCK2, DOCK4, DOT1L, DPF2, DPP10, DRAM1, DRD1, DRG2, DSC3, DSCAM, DSCAML1, DSE, DSP, DST, DSTYK, DTHD1, DTNA, DTNBP1, DUOX1, DUOXA2, DUS1L, DUS2, DUSP16, DYNC1H1, DYNC1I2, DYNC2H1, DYNC2I1, DYNC2LI1, DYNLT4, DZIP1L, E2F1, EARS2, EBF1, EBF3, ECHDC2, ECSIT, EEF1A2, EEFSEC, EFCAB10, EFCAB6, EFHB, EFNA2, EFS, EFTUD2, EHD1, EHD2, EHD3, EIF2AK3, EIF2B1, EIF2B5, EIF2D, EIF4G3, ELF4, ELOA, EMCN, EME2, EML2, EML3, EML5, ENG, ENKD1, ENTPD3, ENTREP2, EP400, EPB41L1, EPB41L2, EPB41L4B, EPHB3, EPHB6, EPRS1, EPS15L1, ERF, ERICH3, ERLIN1, ESCO1, ESYT2, EVC, EVPL, EVX1, EXOSC9, EYA2, EYS, F11, F12, F2RL3, FAM131B, FAM135B, FAM178B, FAM184B, FAM186B, FAM194C, FAM234B, FAM3C, FAM50B, FAM53A, FANCM, FARP1, FARSB, FAT2, FBLN1, FBLN2, FBXL8, FBXO24, FBXO34, FBXO9, FBXW4, FCAR, FCGBP, FER1L5, FGA, FGF17, FGF22, FGFR1, FGFR2, FHOD3, FILIP1L, FIRRM, FKBP15, FLCN, FLG, FLNB, FLNC, FLRT2, FLT1, FMN2, FMNL2, FNBP1L, FNBP4, FNIP1, FOCAD, FOLR1, FOLR3, FOSL2, FOXA1, FOXA3, FOXF2, FOXJ1, FOXL1, FOXN4, FRAS1, FREM2, FRMD4A, FRMPD1, FRY, FUT4, GABRA1, GABRA5, GABRG3, GAK, GALNT10, GAREM2, GARIN5A, GAS1, GATA2, GATM, GBF1, GCAT, GCGR, GDA, GDPD5, GFRA1, GFRA3, GGCX, GHRHR, GIGYF2, GIMAP8, GIN1, GIPC1, GJE1, GLI2, GMDS, GMEB2, GOLGA8T, GOLM1, GORAB, GPBP1, GPHRB, GPN2, GPR176, GPR61, GPR63, GPRIN3, GPS1, GPT2, GRB14, GRHL3, GRID1, GRIN2A, GRIN2C, GRIN2D, GRIN3A, GRIP2, GRM5, GRM7, GRM8, GSX1, GTF3C1, GTF3C2, GTPBP1, GUCY1A2, H2AC21, H2AC7, H3C2, H4C3, HAND2, HAPLN4, HCN1, HDAC10, HDAC2, HDAC3, HDAC4, HDAC7, HDAC9, HDGFL2, HECTD4, HELZ2, HERC2, HES7, HHIPL1, HHLA1, HID1, HIPK3, HIRA, HIVEP1, HIVEP2, HIVEP3, HLA-DQB2, HLA-DRA, HMCN1, HMCN2, HMMR, HNF1A, HNF1B, HNMT, HNRNPF, HNRNPUL1, HOMER2, HOXD3, HOXD9, HPD, HPS5, HS2ST1, HSD17B13, HSF2BP, HSPA12B, HSPG2, HTATSF1, ICE1, ICMT, IDUA, IFI16, IFIT5, IFNG, IFT81, IGF1R, IGF2R, IGSF8, IGSF9, IGSF9B, IKBKE, IKZF1, IL20RA, IL36R, IL7, ILKAP, IMPG2, ING4, INPP5D, INPPL1, INSRR, INSYN2A, INTS1, INTS4, IRAK2, IRAK4, IRF2BPL, IRF9, IRGM, IRX5, ISLR2, ITGA2, ITGA3, ITGAX, ITGB1BP1, ITK, ITPR3, ITPRID1, ITPRIPL1, JADE2, KANK4, KANSL3, KAT5, KATNIP, KBTBD4, KCNB1, KCNB2, KCND3, KCNE3, KCNG2, KCNH7, KCNH8, KCNJ1, KCNJ13, KCNK12, KCNN1, KCNV2, KCP, KCTD10, KCTD2, KDF1, KDM3B, KHNYN, KIAA0930, KIAA1191, KIAA1217, KIAA2013, KIF15, KIF1A, KIF25, KIF26B, KIF27, KIF2B, KIF4B, KIF7, KIRREL2, KLF13, KLF2, KLHDC4, KLHDC7A, KLHL11, KLHL6, KLK1, KLK10, KLKB1, KMT2A, KMT2C, KMT2E, KPNA2, KRABD3, KRT13, KRT72, KSR2, L1CAM, LAMA2, LAMA3, LAMA5, LAMB1, LAMB4, LAMC3, LAMP3, LARP1, LBR, LCA5L, LCE2B, LCN15, LCN6, LCP2, LDB2, LDLRAP1, LEFTY1, LEMD2, LEO1, LETMD1, LGALS3, LGALS4, LGI1, LIMCH1, LIPI, LIPT1, LLGL2, LPCAT1, LPO, LRBA, LRGUK, LRP1, LRP10, LRP2, LRP4, LRRC45, LRRC53, LRRC55, LRRC56, LRRC70, LRRC8C, LRRIQ1, LRRIQ3, LRTM3, LSR, LTBP1, LTBP3, LYST, LYVE1, LZTS3, MACF1, MACO1, MAD1L1, MAD2L1, MAD2L2, MAGI1, MAGIX, MAMDC2, MAN2A2, MAP1S, MAP2K6, MAP3K11, MAP3K13, MAP4K2, MAP7D1, MAPK1IP1L, MAST1, MAST3, MB, MBNL1, MBOAT2, MCAM, MCCC1, MCM7, MDH1B, ME3, MED15, MEGF8, MEMO1, METTL13, METTL25B, MFRP, MGLL, MIB2, MIS18BP1, MKI67, MKRN3, MLIP, MLLT6, MLNR, MOCS2, MORN1, MOV10, MPEG1, MPZL2, MRC1, MRC2, MRGPRF, MRGPRX1, MRI1, MROH2A, MROH2B, MROH5, MROH9, MRPL10, MRPL36, MRPL42, MRPL53, MRTFB, MSH2, MSI1, MSL3, MTBP, MTCH2, MTCL1, MTCL2, MTF2, MTMR4, MTR, MTRF1, MTRR, MTSS1, MUC16, MUC17, MUC5B, MUC6, MVP, MYH14, MYH9, MYLK, MYO15A, MYO15B, MYO18A, MYO1C, MYO1D, MYO5C, MYO7B, MYRF, NAA25, NAALADL2, NACAD, NAGPA, NAPRT, NBAS, NBEAL2, NCAM2, NCAN, NCKAP5, NCKAP5L, NCLN, NCMAP, NCOA7, NCOR1, NDUFA11, NDUFC2-KCTD14, NECTIN1, NEIL1, NEK2, NEK3, NEK6, NEXMIF, NF2, NFASC, NFATC2, NFE2, NFIA, NFKB1, NFYC, NID1, NIM1K, NINL, NKTR, NLRC3, NLRP3, NME8, NMNAT1, NOB1, NOD2, NOL11, NOTCH1, NOTCH4, NOVA1, NPC1, NPHP4, NPRL3, NPTXR, NR2E3, NR3C1, NR3C2, NRP2, NSMAF, NT5DC3, NTNG1, NUAK1, NUFIP2, NUP42, NUTM2D, NWD2, OBP2B, OBSCN, OBSL1, ODAD1, OGFR, OR10A4, OR10A6, OR10AG1, OR10J1, OR13J1, OR1E2, OR2M5, OR2T12, OR2Z1, OR4E2, OR4X2, OR51D1, OR51G2, OR52B6, OR52E5, OR5AK2, OR5AS1, OR5L2, OR5M11, OR6P1, OR9A4, ORC2, OSBP2, OSTN, OTC, OTOG, OTOP2, P2RX3, P4HA2, P4HTM, PACSIN3, PADI2, PAEP, PALD1, PALMD, PANK4, PAPLN, PARD3, PARP14, PARP9, PARPBP, PASK, PATJ, PAX1, PCCA, PCDH10, PCDH11X, PCDH15, PCDH17, PCDH9, PCDHA4, PCDHA5, PCDHAC2, PCDHB13, PCDHB14, PCDHB5, PCDHGA8, PCDHGA9, PCDHGB2, PCF11, PCNT, PCSK1, PDCD1, PDCD11, PDE6B, PDE6C, PDE7B, PDGFD, PDHA2, PDHX, PDIA2, PDLIM2, PDS5B, PDYN, PDZRN4, PEAK1, PER3, PEX11G, PFAS, PFKFB1, PFKFB3, PFKM, PFKP, PFN2, PGGT1B, PGM5, PHACTR2, PHACTR3, PHF21A, PHF23, PHLPP1, PIAS1, PIBF1, PIEZO1, PIEZO2, PIF1, PIGC, PIGG, PIGQ, PIK3CA, PIK3CB, PITPNM1, PITX1, PJA1, PKD2L2, PKHD1, PKHD1L1, PKIA, PKNOX2, PLA2G4E, PLA2G4F, PLA2G6, PLA2R1, PLAAT3, PLAG1, PLCH2, PLD1, PLEKHA4, PLEKHG3, PLEKHG5, PLEKHH3, PLEKHO2, PLIN4, PLOD1, PLXNA1, PLXNA4, PLXNB1, PLXNB3, PLXND1, PMEPA1, PMM2, PMPCA, PODN, POF1B, POFUT4, POLD1, POLE, POLL, POLR3A, POM121, POMC, POMK, POMT2, POU2F1, POU2F2, POU2F3, POU5F2, PPARD, PPCS, PPFIA3, PPFIBP2, PPL, PPP1R10, PPP1R12C, PPP1R26, PPP1R9B, PPP6R2, PQBP1, PRDM10, PRDM13, PRICKLE2, PRKACG, PRKCE, PRKCQ, PRKDC, PRKG2, PRM3, PRMT9, PROM1, PRPF38B, PRPF40A, PRPH2, PRR12, PRR33, PRR35, PRR5, PRR7, PRRC2B, PRRG1, PRRT1, PRSS23, PRSS36, PRSS55, PSD2, PSG4, PSG8, PSKH1, PSMC3, PSTPIP1, PTCD2, PTCH1, PTK6, PTPN4, PTPRD, PTPRG, PTPRH, PTPRS, PUS3, PWP1, PWWP3B, PXDN, PXDNL, PXMP4, PYGL, PYGO1, R3HDM4, RABEP1, RAI1, RALGPS1, RANBP2, RANBP3L, RAP1GAP, RAPGEF5, RASA3, RASAL1, RASGRP4, RASIP1, RAVER1, RB1, RBAK, RBM19, RBM28, RBM39, RBM5, RBM8A, RBSN, RELA, REN, RERE, RETSAT, RGMB, RGS12, RGS8, RHAG, RHBDF2, RHOBTB1, RHOD, RHOF, RHOJ, RILPL1, RIMBP2, RIMS3, RNASEH2A, RNF113B, RNF122, RNF123, RNF150, RNF207, RNF224, RNF31, RNF43, RNF6, RNGTT, RP1L1, RPA1, RPRD1A, RPS6KL1, RREB1, RSAD2, RTEL1, RTF1, RTF2, RTL1, RTL9, RTN4RL1, RTN4RL2, RUFY4, RUNX2, RXFP2, RYR2, RYR3, S100A14, S100Z, S1PR2, SACK1G, SACS, SAFB2, SALL2, SALL3, SAMD4A, SAMSN1, SAPCD2, SART3, SBF1, SBNO1, SCAF4, SCAP, SCARA5, SCN11A, SCN5A, SCNN1A, SCRIB, SCUBE1, SCUBE2, SDF2L1, SDF4, SDHC, SDK1, SDR16C5, SEC16A, SEC24C, SELENOV, SEMA4G, SEMA5A, SERPINB4, SERPINH1, SERTAD1, SESTD1, SETBP1, SETD1A, SETD1B, SEZ6, SEZ6L, SF3B2, SFSWAP, SFTPB, SGMS1, SGSM1, SH2D7, SH3PXD2A, SH3TC2, SHE, SHISA7, SHISA8, SI, SIAE, SIAH2, SIDT2, SIGLEC10, SIN3A, SIPA1, SIRPA, SIRT7, SKOR2, SLC12A6, SLC12A9, SLC13A5, SLC15A3, SLC16A11, SLC16A3, SLC22A7, SLC23A1, SLC2A4, SLC2A4RG, SLC30A2, SLC30A6, SLC36A3, SLC39A14, SLC3A2, SLC45A3, SLC4A1, SLC4A11, SLC4A4, SLC5A12, SLC66A1, SLC68A1, SLC6A1, SLC6A11, SLC6A13, SLC6A2, SLC6A5, SLC7A4, SLC7A6, SLC8A2, SLC9A3, SLC9A4, SLFN12, SMAD1, SMAD2, SMAD7, SMAP1, SMARCA2, SMARCA4, SMARCD2, SMC5, SMO, SMOX, SNAP29, SNAP91, SNAPC4, SND1, SNED1, SNRPN, SNX1, SNX25, SOCS6, SOD3, SORBS1, SORCS3, SOX17, SPAST, SPATA16, SPATA31E1, SPEG, SPG11, SPMAP2, SPN, SPTAN1, SPTB, SPTBN4, SPTY2D1, SRARP, SRCAP, SRGAP2B, SRP68, SRRM2, SRRM3, SRRM4, SRRM5, SS18, SS18L1, SSBP3, SSC5D, SSTR2, ST13, STAB1, STARD9, STIM1, STRADB, STXBP6, SUGCT, SULF1, SURF6, SUSD4, SVEP1, SVIL, SYCP2, SYMPK, SYN3, SYNE1, SYNGAP1, SYNPO2, SYT13, SYT14, SYTL4, SZT2, TAB3, TAC1, TAC4, TADA3, TAF13, TAF3, TAF9, TAMALIN, TAOK2, TAS1R2, TAS2R13, TBC1D24, TBC1D9, TBCD, TBCK, TBX4, TCEA2, TCF15, TCF7L2, TDG, TDRD10, TECPR2, TELO2, TENM3, TENT5A, TFAP2E, TFDP2, TFRC, TGFB1I1, TGFB3, TGFBI, TGFBR3, THEM5, THEMIS2, THOC1, TIAM2, TJP1, TLN1, TLN2, TM9SF1, TM9SF3, TMC6, TMCO4, TMEFF2, TMEM117, TMEM127, TMEM132B, TMEM132C, TMEM132D, TMEM145, TMEM186, TMEM225, TMF1, TMIGD1, TMX1, TNFRSF4, TNKS, TNMD, TNRC6A, TNS3, TOPAZ1, TOPORS, TP53, TP63, TPCN1, TPO, TPR, TPST1, TRAF3, TRAF3IP3, TRAFD1, TRAK1, TRAPPC9, TRIB1, TRIB2, TRIB3, TRIM24, TRIM5, TRIM50, TRIM67, TRIO, TRIOBP, TRIP11, TRIP12, TROAP, TRPC6, TRPM2, TRPM4, TRPM8, TRPS1, TRPV1, TRPV3, TRPV4, TRPV5, TSGA10, TSLIG3B, TSPAN10, TSPAN12, TSPYL5, TTC3, TTC34, TTLL5, TTLL6, TTN, TTYH3, TUBA1B, TUBGCP2, TXNL4A, TYRP1, UBA7, UBAP2, UBASH3B, UBC, UBE2J2, UBE4A, UBR4, UBXN7, UBXN8, ULK4, UNC5D, UPF1, UROD, USE1, USP15, USP27X, USP32, USP34, USP35, USP47, USP6NL, USP7, USP8, UTP15, VCF1, VCPIP1, VPS13B, VPS13C, VWA1, WASHC5, WDFY4, WDPCP, WDR20, WDR36, WDR54, WDR6, WDR64, WDR74, WDR87, WDR90, WFS1, WIPI1, WIZ, WNK1, WNK2, WNT7B, WRAP53, WSCD1, XIRP2, XPOT, XRCC5, YIF1A, ZBBX, ZBTB14, ZBTB16, ZBTB20, ZBTB35, ZBTB49, ZC3H12C, ZC3H15, ZC3H7A, ZC3HAV1, ZCCHC13, ZCCHC3, ZDBF2, ZDHHC24, ZDHHC4, ZDHHC8, ZER1, ZFHX3, ZFP82, ZFPM2, ZFTA, ZFYVE19, ZFYVE27, ZFYVE28, ZGPAT, ZIC1, ZMAT3, ZMYND10, ZMYND8, ZNF10, ZNF107, ZNF141, ZNF165, ZNF200, ZNF202, ZNF211, ZNF226, ZNF254, ZNF26, ZNF276, ZNF280B, ZNF300, ZNF317, ZNF341, ZNF362, ZNF397, ZNF423, ZNF468, ZNF469, ZNF474, ZNF488, ZNF492, ZNF516, ZNF543, ZNF548, ZNF551, ZNF563, ZNF574, ZNF589, ZNF606, ZNF608, ZNF620, ZNF646, ZNF653, ZNF654, ZNF678, ZNF696, ZNF707, ZNF736, ZNF816, ZNF839, ZNF865, ZNF92, ZNRD2, ZP3, ZSCAN10, ZSCAN20, ZSCAN29, ZSCAN31, ZSWIM4

Column: 41467_2022_30003_MOESM10_ESM.xlsx-Figure_3g-Canonical_Pathways
Genes (393): ABCA7, ABCC3, ABCC9, ACSM2A, ACYP1, ADAM19, ADAM29, ADAMTS10, ADCK1, ADCYAP1R1, ADGRD1, ADGRV1, AGBL4, AHNAK, AHNAK2, AKAP1, AMZ1, ANKRD30B, ANKRD36, ANKS1B, AP3D1, AP3S1, APOL5, ARFGAP2, ARHGAP5, ARHGEF4, ARHGEF40, ASCC3, ASTN1, ATM, ATP8B2, AUNIP, B3GALNT1, BAHCC1, BAIAP3, BAZ2A, BBOX1, BCL11A, BCOR, BHLHE22, BRF1, BRWD1, C19orf67, C2CD5, C4BPB, CACNA1S, CAD, CADPS2, CALCRL, CAMK2A, CARD11, CAVIN3, CC2D1B, CCDC136, CCDC146, CCDC166, CCDC39, CCDC40, CCDC86, CCDC88B, CD1E, CD248, CDC14A, CDH12, CDKAL1, CEBPD, CEP192, CFAP43, CHST2, CHST6, COL4A2, COL6A5, COMMD7, CPEB3, CPPED1, CSMD1, CSTF2, CTNNB1, CUX1, DCAF12, DDX56, DENND5A, DHX34, DIO2, DIXDC1, DKK1, DMRTA2, DNAH1, DNAH11, DNAH14, DNAJA1, DNAJA4, DNAJB13, DNAJC6, DOT1L, DPF2, DST, DSTYK, DTNBP1, DUOXA2, DYNC2I1, ECHDC2, EEFSEC, EIF2D, EMCN, EML3, ENG, ENTPD3, ERF, ESYT2, EVX1, EYA2, F11, FAM135B, FAM234B, FARSB, FBXO34, FBXO9, FIRRM, FLCN, FLNB, FLNC, FLT1, FNIP1, FOCAD, FOXA1, FOXF2, FOXJ1, FRAS1, FRMD4A, FUT4, GABRG3, GAS1, GATA2, GATM, GCAT, GCGR, GFRA1, GFRA3, GHRHR, GIMAP8, GMDS, GOLGA8T, GPR176, GRB14, GRID1, GRIP2, GRM8, GUCY1A2, H2AC21, H3C2, HCN1, HDAC2, HDAC3, HHLA1, HIRA, HLA-DQB2, HLA-DRA, HMCN2, HNF1A, HOXD9, HTATSF1, IDUA, IFI16, IFNG, IFT81, IL36R, IMPG2, INPP5D, INTS1, IRAK4, IRF2BPL, IRGM, ISLR2, ITK, ITPR3, ITPRID1, KCNH7, KCNJ1, KCNJ13, KCNK12, KCTD10, KCTD2, KHNYN, KIAA1217, KIF1A, KIF27, KLF2, KLHL6, KLK10, LAMB1, LAMP3, LDB2, LEO1, LIPT1, LPO, LRBA, LRRIQ1, LRTM3, LYVE1, MACF1, MAMDC2, MAP3K13, MAST1, MAST3, MBOAT2, MEGF8, MPZL2, MRC1, MROH2B, MROH5, MRPL42, MSH2, MUC16, MUC6, MYO5C, NAALADL2, NAGPA, NBAS, NCAN, NFYC, NINL, NLRC3, NLRP3, NPHP4, NR3C2, NTNG1, NUAK1, NUTM2D, NWD2, OBSL1, ODAD1, OR10A6, OR10J1, OR1E2, OR2M5, OR4E2, OR4X2, OR51D1, OR52B6, P2RX3, P4HTM, PACSIN3, PAEP, PARP9, PARPBP, PCDH10, PCDH11X, PCDHA5, PCDHB14, PCDHGA8, PCF11, PCNT, PDE6B, PDHX, PER3, PFN2, PGGT1B, PGM5, PHF21A, PIEZO2, PKHD1L1, PKIA, PLCH2, PLD1, PLIN4, PLXND1, PODN, POMK, POU2F2, POU2F3, PPCS, PPP1R10, PRKCE, PRKCQ, PRKG2, PRPF38B, PRR7, PRSS23, PSG8, RASIP1, RBAK, RBM39, REN, RGS8, RHOBTB1, RIMBP2, RNASEH2A, RREB1, RSAD2, RYR3, S100A14, SACS, SAMSN1, SCN11A, SCNN1A, SCRIB, SDF2L1, SDR16C5, SEMA4G, SEMA5A, SERPINB4, SEZ6L, SH3PXD2A, SH3TC2, SHE, SHISA8, SKOR2, SLC12A9, SLC22A7, SLC2A4, SLC2A4RG, SLC39A14, SLC5A12, SMAD1, SMARCA2, SMO, SMOX, SNAP91, SNED1, SOX17, SPATA16, SPTAN1, SPTY2D1, SRGAP2B, SRRM2, SS18, SSC5D, SSTR2, STARD9, STRADB, SUGCT, SYCP2, SYNE1, SYNGAP1, SYT13, TAC4, TADA3, TAMALIN, TBC1D24, TDRD10, TENM3, TENT5A, TFDP2, TM9SF1, TMEM132B, TMEM132C, TMEM145, TMX1, TNKS, TNRC6A, TP53, TPCN1, TPST1, TRAF3, TRAF3IP3, TRAFD1, TRIM67, TRIO, TRIP12, TRPM4, TSPAN10, TTC34, TTN, UBASH3B, UBE2J2, USP27X, USP32, USP6NL, UTP15, VPS13B, WASHC5, WDR20, WDR87, WIPI1, XIRP2, XPOT, XRCC5, ZBBX, ZC3H15, ZFHX3, ZFPM2, ZFYVE19, ZFYVE27, ZNF141, ZNF226, ZNF26, ZNF300, ZNF423, ZNF492, ZNF606, ZNRD2, ZSCAN10

Column: 41467_2022_30003_MOESM10_ESM.xlsx-Figure_3g-variable; 41467_2022_30003_MOESM10_ESM.xlsx-Figure_3h-variable
Genes (1284): AARD, ABCA1, ABCA2, ABCA9, ABCB4, ABCD3, ABTB3, ACE, ACER3, ACKR5, ACP5, ACRV1, ACTA1, ACTG2, ACTR3B, ACVR1, ADAD2, ADAMTS12, ADAMTS3, ADAMTS4, ADAMTS8, ADAMTSL2, ADAMTSL4, ADAR, ADCY1, ADCY6, ADCY9, ADGRB2, ADGRE1, ADGRE2, ADORA2A, ADRA2A, AEBP1, AGRN, AICDA, AIMP1, AJM1, AKAP13, AKAP6, ALG10B, ALG8, ALPK3, ALS2CL, AMBRA1, AMER2, AMH, ANK3, ANKHD1-EIF4EBP3, ANKMY1, ANKRD11, ANKRD12, ANKRD2, ANKRD34C, ANKS1B, ANKS4B, ANO1, ANO5, ANO7, ANXA13, ANXA6, AP3B1, APBB1, APC, APCDD1L, APOBR, APRT, AQP3, AR, ARAP1, ARHGAP18, ARHGAP28, ARHGAP40, ARHGEF16, ARHGEF26, ARHGEF9, ARL10, ARMC5, ARMH4, ASB16, ASB7, ASCL4, ASH1L, ASIC4, ASXL2, ATAD2B, ATF6B, ATF7IP, ATG2A, ATG7, ATN1, ATP12A, ATP13A3, ATP1A1, ATP4B, ATP6V0A1, ATP8B1, AVPR1A, AXIN1, AXIN2, AZIN2, B3GNT7, B3GNT9, B4GALNT2, BASP1, BATF3, BAX, BCAM, BCAT2, BCL2L12, BCL9, BCL9L, BEND4, BICRA, BIN1, BIRC2, BLTP2, BLTP3A, BMP8A, BMPER, BNIP1, BRAT1, BRCA1, BRD2, BRD3, BRME1, BRPF1, BSCL2, BSG, BSN, BSPH1, BTBD7, C1QTNF8, C2CD2L, C2CD4A, C2CD4D, C2orf78, C3orf80, C6orf141, C6orf47, C8orf89, CABP1, CABP4, CACNA1B, CACNA1D, CACNA1E, CADPS, CAMSAP2, CAPN15, CAPN9, CAPRIN2, CAPSL, CARD8, CARD9, CARMIL2, CASD1, CASKIN2, CASP3, CATSPER1, CAVIN1, CBARP, CBFA2T3, CBX5, CCDC13, CCDC148, CCDC15, CCDC150, CCDC152, CCDC18, CCDC198, CCDC3, CCDC47, CCDC73, CCNJL, CCNP, CCT6B, CD19, CD2BP2, CD93, CDC23, CDC37, CDC40, CDC42BPG, CDH24, CDH4, CDK13, CDK5RAP3, CDR2L, CEACAM16, CEP104, CEP120, CEP164, CEP290, CEP295, CEP350, CERKL, CES3, CFAP44, CFAP46, CFAP54, CFAP96, CFTR, CHD1, CHD6, CHD7, CHD8, CHERP, CHGA, CHRM1, CHRM3, CHRNA1, CHRNA2, CHRNA7, CHST7, CHTF18, CILK1, CILP2, CIMIP2A, CITED2, CKM, CLCN3, CLEC16A, CLIC3, CLIC5, CLNK, CLPB, CLPTM1, CLSPN, CLUH, CMYA5, CNR2, CNTLN, CNTNAP3B, COA3, COBLL1, COL11A1, COL1A1, COL24A1, COL2A1, COL5A1, COL5A2, COL6A3, COQ8A, COQ8B, CORIN, CORO6, CPAMD8, CPED1, CPLANE1, CPM, CPNE6, CPS1, CREB3L1, CREB5, CRISP3, CRMP1, CRTC1, CRY1, CRYBG2, CRYGA, CSF2RB, CSMD2, CSMD3, CSPG4, CTCF, CTH, CTR9, CTSA, CTU1, CUBN, CUEDC1, CUL3, CUX1, CUX2, CYP1B1, CYP26C1, CYP2A6, CYP2A7, DAB1, DACT3, DAGLA, DAPK3, DCAF11, DCAF15, DCAF5, DCAF6, DCAF8, DCANP1, DCDC1, DDX3X, DDX49, DDX60, DENND2D, DEPDC1B, DEPP1, DES, DGCR8, DGKH, DGKQ, DHCR24, DHRS11, DHX16, DHX30, DHX35, DHX9, DIDO1, DIP2B, DISP1, DLL3, DNAH11, DNAH14, DNAH2, DNAH5, DNAH8, DNAJB4, DNAJC10, DNHD1, DNM1, DNM2, DNPEP, DOC2A, DOCK2, DOCK4, DOCK6, DPP10, DRAM1, DSE, DSG4, DSP, DTHD1, DTL, DUOX1, DUS1L, DUSP16, DYNC1I2, DYNLT4, DZIP1L, E2F1, EARS2, EBF1, EBF3, ECSIT, EEF1A2, EEF1D, EFCAB6, EFHB, EFNA2, EFS, EHD1, EHD2, EIF2AK3, EIF2B1, EIF3B, EIF4G3, ELF4, ELOA, EME2, EMILIN1, EML2, EML3, EML5, ENO4, ENTPD8, ENTREP2, EP400, EPB41L1, EPB41L2, EPB41L4B, EPHB2, EPHB6, EPOR, EPRS1, EPS15L1, ERF, ERICH3, ERLIN1, ESCO1, ESCO2, ESPNL, EVC, EVPL, EVX1, EXOSC9, EYS, F12, F2RL3, FAM131B, FAM135B, FAM178B, FAM184B, FAM186B, FAM193A, FAM3C, FAM47B, FAM50B, FAM53A, FANCM, FASTK, FAT1, FAT2, FBLN1, FBLN2, FBXL8, FBXO24, FBXW4, FCAR, FCF1, FCGBP, FER1L5, FER1L6, FERRY3, FGD1, FGF22, FGFR2, FICD, FILIP1L, FLNB, FLT4, FMNL2, FNBP1L, FNBP4, FNDC4, FNIP1, FOCAD, FOLR1, FOLR3, FOXA1, FOXA3, FOXC2, FOXL1, FOXN4, FRAS1, FREM2, FRY, FSAF1, FZD9, GABRA1, GABRA5, GAK, GALC, GALNT10, GALNT8, GAREM2, GARIN5A, GBF1, GDA, GDPD5, GEMIN4, GFOD2, GGCX, GIGYF2, GIPC1, GJE1, GLI2, GMEB2, GOLM1, GORAB, GPBP1, GPHRB, GPN2, GPR61, GPR63, GPS1, GPT2, GRHL3, GRIN2C, GRIN2D, GRIN3A, GRIN3B, GRK6, GRM5, GRM8, GSX1, GTF2IRD1, GTF3C1, GTF3C2, H2AC7, H3C2, H4C3, HAND2, HAPLN4, HDAC2, HDAC4, HDAC7, HDAC9, HDGFL2, HEATR6, HECTD4, HELB, HERC2, HERC4, HES7, HHIPL1, HID1, HIPK3, HIRA, HIRIP3, HIVEP1, HIVEP3, HMCN1, HMCN2, HMMR, HNF1B, HNMT, HNRNPDL, HNRNPF, HNRNPUL1, HOMER2, HOXD3, HPD, HPS5, HS2ST1, HSD17B13, HSF2BP, HSPA12B, HSPG2, HTRA1, IBA57, ICE1, ICMT, IFIT5, IGF1R, IGSF8, IGSF9, IGSF9B, IKBKE, IKZF1, IL20RA, IL7, ILKAP, IMPDH1, ING4, INPPL1, INSR, INSRR, INTS4, INTS7, IPMK, IPO7, IRAK2, IRF9, IRS4, IRX5, ITGAX, ITGB1BP1, ITGB4, ITPR3, JADE2, JSRP1, KANSL3, KAT5, KAT6A, KATNIP, KAZALD1, KBTBD4, KCNA6, KCNB1, KCNB2, KCNE3, KCNG2, KCNH8, KCNK15, KCNN1, KCNQ5, KCNV2, KCP, KDF1, KDM3B, KIAA0825, KIAA0930, KIAA1191, KIAA2013, KIF15, KIF26B, KIF2B, KIF4B, KIF7, KIRREL2, KIT, KLHDC7A, KLHL11, KLHL28, KLK1, KLKB1, KMT2C, KMT2E, KPNA2, KRABD3, KRT13, KRT32, KRT72, KSR2, L1CAM, LAMA2, LAMA3, LAMA5, LARP1, LBR, LCA5L, LCE2B, LCN15, LCP2, LDLRAP1, LEFTY1, LEMD2, LETMD1, LGALS4, LGI1, LGI3, LHX3, LHX4, LIMCH1, LIPI, LLGL2, LPCAT1, LRIG2, LRP1, LRP10, LRP2, LRP4, LRRC45, LRRC53, LRRC55, LRRC56, LRRC70, LRRC8C, LRRIQ3, LTBP1, LTBP3, LYST, LZTR1, LZTS3, MACF1, MACO1, MAD1L1, MAD2L1, MAD2L2, MAGED1, MAGI1, MAGIX, MAMDC4, MAN2A2, MAN2B2, MAP1S, MAP2K6, MAP3K11, MAP3K8, MAP4K2, MAP7D1, MAPK1IP1L, MAST3, MBD6, MBNL1, MBOAT2, MCAM, MCCC1, MCM7, MCOLN1, MDH1B, ME3, MED13L, MED25, MEGF8, MEMO1, METTL13, METTL25B, MIB2, MIS18BP1, MKRN3, MLIP, MLLT6, MLNR, MOCS2, MORN1, MOV10, MRC2, MRGPRF, MRGPRX1, MRI1, MROH2A, MROH5, MROH9, MRPL10, MRPL36, MSI1, MSL3, MTBP, MTCH2, MTCL2, MTF2, MTMR4, MTR, MTRF1, MTRR, MUC16, MUC17, MUC5B, MYH14, MYH9, MYL3, MYLK, MYO15A, MYO15B, MYO1C, MYO1D, MYRF, NAA25, NACAD, NBEAL2, NCAM2, NCKAP5, NCKAP5L, NCLN, NCMAP, NCOA2, NCOA7, NCOR1, NDUFC2-KCTD14, NECTIN1, NEIL1, NEK2, NEK3, NES, NEU2, NEXMIF, NF2, NFASC, NFATC2, NFATC3, NFE2, NFIA, NFKB1, NID1, NID2, NKPD1, NKTR, NKX3-2, NME8, NMNAT1, NOD2, NOL11, NOM1, NOMO1, NOTCH1, NOTCH4, NOVA1, NPC1, NPTXR, NR2E3, NR3C1, NRP2, NSFL1C, NSMAF, NT5DC3, NTN5, NUFIP2, NUP205, NUP42, NWD2, NYAP1, OBP2B, OBSCN, OR10A4, OR10AG1, OR13J1, OR14C36, OR2G6, OR2Z1, OR51G2, OR5AK2, OR5AS1, OR5L2, OR5M11, OR6P1, OR9A4, ORC2, OSTN, OTC, OTOG, OTOP2, P4HA2, PADI2, PAGE1, PALD1, PALMD, PANK4, PAPLN, PARD3, PASK, PATJ, PAX1, PCCA, PCDH15, PCDH17, PCDH18, PCDH9, PCDHA11, PCDHA4, PCDHAC2, PCDHB13, PCDHB5, PCDHB6, PCDHGA9, PCNT, PCSK1, PDCD1, PDCD11, PDCD7, PDE6C, PDE7B, PDGFD, PDGFRL, PDHA2, PDIA2, PDLIM2, PDS5B, PEAK1, PEX11G, PFAS, PFKFB1, PFKFB3, PFKM, PHACTR2, PHACTR3, PHF23, PHLPP1, PHOSPHO1, PIAS1, PIEZO1, PIF1, PIGG, PIGQ, PIK3CB, PITPNM1, PITX1, PJA1, PKD1, PKD2L2, PKHD1, PKHD1L1, PKNOX2, PLA2G4E, PLA2G4F, PLA2G6, PLA2R1, PLAAT3, PLAG1, PLEKHA4, PLEKHG5, PLEKHH3, PLEKHO2, PLIN4, PLK2, PLXNA4, PLXNB3, PLXND1, PMPCA, PODN, POF1B, POFUT4, POLD1, POLE, POLL, POLR2J, POLR3A, POM121, POMC, POMT2, POU2F1, POU2F2, PPARD, PPL, PPP1R10, PPP1R26, PPP1R9B, PPP4R3A, PPP6R2, PQBP1, PRCC, PRDM12, PRDM13, PRICKLE2, PRKDC, PROM1, PRPF40A, PRPH2, PRR12, PRR35, PRRC2B, PRRC2C, PRRG1, PRRT1, PRSS36, PRSS55, PSD2, PSG4, PSG8, PSKH1, PSMC3, PTCD2, PTCH1, PTPA, PTPN4, PTPRD, PTPRG, PTPRH, PTPRS, PUF60, PWWP3B, PXDN, PXDNL, PXMP4, PYGL, PYGO1, R3HDM4, RABEP1, RAI1, RALGPS1, RANBP2, RANBP3L, RAP1GAP, RAPGEF5, RARG, RASA3, RASAL1, RASAL3, RASGRP4, RAVER1, RB1, RBM19, RBM28, RBM5, RBM8A, RBSN, RCOR3, RELA, RESF1, RETSAT, RGMB, RGS12, RHAG, RHOD, RHOF, RIMS3, RLIM, RMC1, RNF113B, RNF123, RNF150, RNF207, RNF208, RNF224, RNF43, RNF6, RNGTT, RP1L1, RPA1, RPL22, RPRD1A, RPS6KB2, RPS6KL1, RREB1, RSPH6A, RTEL1, RTL9, RTN4RL1, RTN4RL2, RUFY4, RUNX2, RXFP2, RYR3, S100Z, S1PR2, SACK1G, SACS, SAFB2, SALL2, SALL3, SAMD4A, SAPCD2, SART3, SBF1, SCAF4, SCAP, SCARA5, SCARF2, SCN1B, SCUBE1, SCUBE2, SDC1, SDF4, SDK1, SEC24C, SELENOV, SEMA3C, SERINC2, SERPINA9, SERPINB11, SERPINH1, SESTD1, SETBP1, SETD1A, SETD1B, SEZ6, SFTPB, SGSM1, SH2D7, SH3BGRL2, SH3BP2, SH3BP4, SHISA7, SI, SIAE, SIAH2, SIDT2, SIGLEC10, SIN3A, SIPA1, SIRPA, SIRT7, SKI, SLC12A1, SLC12A6, SLC15A3, SLC16A11, SLC1A7, SLC23A1, SLC30A6, SLC36A3, SLC3A2, SLC45A1, SLC45A3, SLC4A4, SLC68A1, SLC6A1, SLC6A11, SLC6A2, SLC6A5, SLC7A4, SLC7A6, SLC8A2, SLC9A3, SLC9A4, SLFN12, SMAD2, SMAD7, SMAP1, SMARCA4, SMARCD2, SMC5, SNAP29, SNAPC4, SND1, SNRPN, SNX1, SNX25, SOD3, SORBS1, SORCS3, SOWAHA, SOX10, SPAG7, SPAST, SPATA31E1, SPEG, SPMAP2, SPN, SPOCD1, SPOCK3, SPTBN4, SRARP, SRP68, SRRM3, SRRM4, SRRM5, SS18L1, SSBP3, SSC5D, SSH2, SSTR1, ST13, STAB1, STARD9, STIM1, STXBP6, SULF1, SUPT16H, SUPT6H, SVEP1, SVIL, SYMPK, SYNCRIP, SYT14, SYTL4, SZT2, TAB3, TAC1, TAF13, TAF3, TAF9, TAOK2, TARBP1, TAS1R2, TAS2R13, TBC1D2, TBC1D9, TBCD, TBCK, TBX4, TCF15, TCF7L2, TCIRG1, TECPR2, TENM3, TFAP2E, TFRC, TGFB1I1, TGFBI, TGFBR3, THEM5, THOC1, TIAM2, TIMM44, TJP1, TLCD2, TLN1, TM4SF5, TM9SF3, TMC6, TMCO4, TMEFF2, TMEM117, TMEM186, TMEM60, TMF1, TMIGD1, TNFRSF4, TNKS, TNMD, TNS3, TOPAZ1, TOPORS, TP53, TP63, TPCN1, TPO, TPR, TRAF3IP3, TRAK1, TRAPPC9, TRIB1, TRIB2, TRIB3, TRIM24, TRIM38, TRIM5, TRIM50, TRIM59, TRIM7, TRIOBP, TROAP, TRPC6, TRPM2, TRPM8, TRPS1, TRPV1, TRPV4, TRPV5, TSLIG3B, TSPAN12, TSPAN13, TSPYL5, TTC28, TTLL5, TTLL6, TTN, TTYH3, TUBA1B, TUFM, TXNL4A, TYRP1, UBA7, UBC, UBE4A, UBR4, UBR5, UBXN8, ULK4, UNC5D, UNC80, UPF1, UROD, USE1, USP34, USP35, USP47, USP7, USP8, UVRAG, VCF1, VCPIP1, VEGFD, VPS13B, VPS13C, VPS13D, VWA5B2, WDFY4, WDPCP, WDR13, WDR24, WDR36, WDR54, WDR6, WDR64, WDR74, WDR90, WDSUB1, WFS1, WIZ, WNK1, WNK2, WNT7B, WNT9A, WRAP53, WSCD1, YKT6, ZBTB14, ZBTB20, ZBTB35, ZBTB49, ZC3H3, ZC3H7A, ZC3HAV1, ZCCHC13, ZCCHC3, ZDBF2, ZDHHC4, ZER1, ZFC3H1, ZFHX2, ZFYVE21, ZGPAT, ZIC1, ZMAT3, ZMYND10, ZMYND8, ZNF165, ZNF200, ZNF202, ZNF211, ZNF280B, ZNF280D, ZNF30, ZNF317, ZNF341, ZNF397, ZNF423, ZNF468, ZNF469, ZNF474, ZNF488, ZNF548, ZNF551, ZNF563, ZNF574, ZNF589, ZNF608, ZNF610, ZNF620, ZNF628, ZNF646, ZNF653, ZNF654, ZNF678, ZNF696, ZNF707, ZNF736, ZNF792, ZNF839, ZNF92, ZP3, ZSCAN20, ZSCAN29, ZSCAN31, ZSWIM4

Column: 41467_2022_30003_MOESM10_ESM.xlsx-Figure_3h-Upstream_Regulators
Genes (401): ABCA7, ABCC3, ABCC9, ACSM2A, ACYP1, ADAM19, ADAM29, ADAMTS10, ADCK1, ADCYAP1R1, ADGRD1, ADGRV1, AGBL4, AHNAK, AHNAK2, AKAP1, AMZ1, ANKRD30B, ANKRD36, ANKS1B, AP3D1, AP3S1, APOL5, ARFGAP2, ARHGAP5, ARHGEF4, ARHGEF40, ASCC3, ASTN1, ATM, ATP8B2, AUNIP, B3GALNT1, BAHCC1, BAIAP3, BAZ2A, BBOX1, BCL11A, BCOR, BHLHE22, BRF1, BRWD1, C19orf67, C2CD5, C4BPB, CACNA1S, CAD, CADPS2, CALCRL, CAMK2A, CARD11, CAVIN3, CC2D1B, CCDC136, CCDC146, CCDC166, CCDC39, CCDC40, CCDC86, CCDC88B, CD1E, CD248, CDC14A, CDH12, CDKAL1, CEBPD, CEP192, CFAP43, CHST2, CHST6, COL4A2, COL6A5, COLQ, COMMD7, CPEB3, CPPED1, CSMD1, CSTF2, CTNNB1, CUX1, DCAF12, DDX56, DENND5A, DHX34, DIO2, DIXDC1, DKK1, DMRTA2, DNAH1, DNAH11, DNAH14, DNAJA1, DNAJA4, DNAJB13, DNAJC6, DOT1L, DPF2, DST, DSTYK, DTNBP1, DUOXA2, DYNC2I1, ECHDC2, EEFSEC, EIF2D, EMCN, EML3, ENG, ENTPD3, ERF, ERG, ESYT2, EVX1, EYA2, EZH2, F11, FAM135B, FAM234B, FARSB, FBXO34, FBXO9, FIRRM, FLCN, FLNB, FLNC, FLT1, FNIP1, FOCAD, FOXA1, FOXF2, FOXJ1, FRAS1, FRMD4A, FUT4, GABRG3, GAS1, GATA2, GATM, GCAT, GCGR, GFRA1, GFRA3, GHRHR, GIMAP8, GMDS, GOLGA8T, GPR176, GRB14, GRID1, GRIP2, GRM8, GUCY1A2, H2AC21, H3C2, HCN1, HDAC2, HDAC3, HHLA1, HIRA, HLA-DQB2, HLA-DRA, HMCN2, HNF1A, HOXD9, HTATSF1, IDUA, IFI16, IFNG, IFT81, IL36R, IMPG2, INPP5D, INTS1, IRAK4, IRF2BPL, IRGM, ISLR2, ITK, ITPR3, ITPRID1, KCNH7, KCNJ1, KCNJ13, KCNK12, KCTD10, KCTD2, KHNYN, KIAA1217, KIF1A, KIF27, KLF2, KLHL6, KLK10, LAMB1, LAMP3, LDB2, LEO1, LIPT1, LPO, LRBA, LRRIQ1, LRTM3, LYVE1, MACF1, MAMDC2, MAP3K13, MAST1, MAST3, MBOAT2, MEGF8, MPZL2, MRC1, MROH2B, MROH5, MRPL42, MSH2, MUC16, MUC6, MYO5C, NAALADL2, NAGPA, NBAS, NCAN, NFYC, NINL, NLRC3, NLRP3, NOTCH1, NPHP4, NR3C2, NTNG1, NUAK1, NUTM2D, NWD2, OBSL1, ODAD1, OR10A6, OR10J1, OR1E2, OR2M5, OR4E2, OR4X2, OR51D1, OR52B6, P2RX3, P4HTM, PACSIN3, PAEP, PARP9, PARPBP, PCDH10, PCDH11X, PCDHA5, PCDHB14, PCDHGA8, PCF11, PCNT, PDE6B, PDHX, PER3, PFN2, PGGT1B, PGM5, PHF21A, PIEZO2, PKHD1L1, PKIA, PLCH2, PLD1, PLIN4, PLXND1, PODN, POMK, POU2F2, POU2F3, PPCS, PPP1R10, PRKCE, PRKCQ, PRKG2, PRPF38B, PRR7, PRSS23, PSG8, RASIP1, RBAK, RBM39, REN, RGS8, RHOBTB1, RIMBP2, RNASEH2A, RREB1, RSAD2, RYR3, S100A14, SACS, SAMSN1, SCN11A, SCNN1A, SCRIB, SDF2L1, SDR16C5, SEMA4G, SEMA5A, SERPINB4, SEZ6L, SH3PXD2A, SH3TC2, SHE, SHISA8, SKOR2, SLC12A9, SLC22A7, SLC2A4, SLC2A4RG, SLC39A14, SLC5A12, SMAD1, SMARCA2, SMO, SMOX, SNAP91, SNED1, SOX17, SPATA16, SPTAN1, SPTY2D1, SRGAP2B, SRRM2, SS18, SSC5D, SST, SSTR2, STARD9, STRADB, SUCNR1, SUGCT, SYCP2, SYNE1, SYNGAP1, SYT13, TAC4, TADA3, TAMALIN, TBC1D24, TDRD10, TEAD2, TEAD4, TENM3, TENT5A, TFDP2, TM9SF1, TMEM132B, TMEM132C, TMEM145, TMX1, TNKS, TNRC6A, TP53, TPCN1, TPST1, TRAF3, TRAF3IP3, TRAFD1, TRIM67, TRIO, TRIP12, TRPM4, TSPAN10, TTC34, TTN, UBASH3B, UBE2J2, USP27X, USP32, USP6NL, UTP15, VPS13B, WASHC5, WDR20, WDR87, WIPI1, XIRP2, XPOT, XRCC5, ZBBX, ZC3H15, ZFHX3, ZFPM2, ZFYVE19, ZFYVE27, ZNF141, ZNF226, ZNF26, ZNF300, ZNF423, ZNF492, ZNF606, ZNRD2, ZSCAN10
